Source: Rummagene, which extracts columns of genes from supplementary tables. Genes are given as human symbols even where the study used another organism, and not in the table's order.

Genes (42): AFF1, ANGPT1, ANGPT2, ANKRD49, APEX1, BCL11B, BCL3, BLNK, BTK, CBFB, CDK1, CHFR, CTCF, DNMT1, DNTT, EZH2, FBXW7, FOXP3, HDAC9, HOXA9, KLF4, MECOM, MEIS1, PFDN4, PHF6, PPARG, RUNX1T1, SALL4, SAMSN1, SETD2, SF3B1, SLC3A1, SRSF2, SYK, SYNJ1, TAL1, TBL1XR1, TF, UIMC1, ZAP70, ZMYM2, ZNF79
Column: 41467_2024_50426_MOESM1_ESM.pdf-76-STAT3

Genes (41): AMD1, BCR, CD19, CD22, CD36, CD72, CD9, CLPB, CRKL, CSF1R, CSF2RB, CSF3, CTLA4, DOK1, DOK2, FCGR3A, FGFR1, FGFR2, FGR, FLT1, FLT3, GHR, GP1BA, IL15, IL1B, IL2RB, IL5RA, IL6, IL7R, INPP5D, ITGAM, ITGAX, KITLG, LIF, LPL, MS4A1, PDGFRB, POU2F2, PRKCQ, SRC, SYK
Column: 41467_2024_50426_MOESM1_ESM.pdf-77-CASP9

Genes (41): AKT1, ATM, CASP3, CCR1, CCR5, CD40, CXCR4, FLT1, FOS, FOXP3, GFAP, HPS4, HSPA4L, IFNAR2, IFNG, IL1B, IL2RA, IL2RG, IL4, IL4R, IRAK1, IRF8, JAK1, JAK2, KDR, KIT, LCK, LRP1, MAPKAPK2, MAT1A, MAT2A, MME, MPL, MYC, MYH11, NF1, NFKBIA, PTPN11, RAPGEF1, RB1, TET1
Column: 41467_2024_50426_MOESM1_ESM.pdf-78-IL2RG

Genes (7): PIK3CA, PSMC3, PTPN11, STAT5A, TBX21, TP73, XPO1
Column: 41467_2024_50426_MOESM1_ESM.pdf-79-PDGFRB

Genes (29): AKT1, ANKRD49, BCR, BIRC5, BLNK, CAD, CASP3, CBL, CCR5, CHD2, CNTN2, COX10, CTNNB1, DIABLO, DLX4, EDNRA, ETV6, EZH2, GGH, HBA2, HBB, KIT, MAPKAPK2, MVP, NCAM1, NFKB1, NME2, NPM1, NPPA
Column: 41467_2024_50426_MOESM1_ESM.pdf-80-Known_AML_genes_ofwhichthemoduleincludes_candidate_AML_genes

Genes (35): AKT1, CASP8, CD40, CDKN1A, CREBBP, CTNNB1, FAS, GAPDH, GFAP, HSP90AA1, HSPA4, HSPA4L, HSPA5, HSPA8, HSPD1, LMOD1, MRC2, NPM1, NR3C2, NR4A1, PARP1, PDGFRB, PHB2, POU2F2, PPP2R3A, PTPN11, RAG2, RARA, RBBP8, ROS1, SDC1, TCF15, VIM, XIAP, XPO1
Column: 41467_2024_50426_MOESM1_ESM.pdf-81-PARP4

Genes (38): ANPEP, BAD, BAX, BCR, BRAF, BTK, C5, CD14, CD4, CD5, CD72, CD79A, CR2, CSF2RB, DNM2, DOK1, EPOR, FCGR3A, FGFR2, FLT1, GHR, GUCY2D, HBEGF, IFNAR1, IL2RB, IL7, JAK3, MAP4K1, RPL19, RPL5, RUNX1, SET, SETBP1, SKP1, SLC22A2, ST13, TNFSF10, XIAP
Column: 41467_2024_50426_MOESM1_ESM.pdf-82-PTHLH

Genes (42): ABCB1, BCR, BLNK, BTK, CA2, CBL, CCR5, CD2, CD72, CD86, CDKN1B, CR2, CSF3, DLX4, DNM2, DOK1, DOK2, EFHC1, EPO, FASLG, FGFR2, FLT1, FLT3, GC, MAPK3, MAT1A, MKI67, MS4A1, PICALM, PKIA, PML, POU2F2, PRDX2, RAF1, RAPGEF1, RASA1, RHOH, SNCA, SOCS1, SRC, TFRC, VANGL1
Column: 41467_2024_50426_MOESM1_ESM.pdf-83-MAPK1

Genes (42): AFF1, BCL11B, BCL3, CEBPB, CHFR, CTCF, DNMT1, DNMT3A, E2F1, FOXP3, GATA2, GATA3, GGH, HDAC9, HOXA9, IL2RB, IL2RG, IL4R, IL9R, ILK, ITGA4, JAK1, JAK2, JAK3, KIT, KITLG, MAP4K1, MKI67, MUSK, MYH11, PDGFRB, PICALM, PML, PTK2B, PTPRC, RAPGEF1, SLC22A2, SLC8A1, SYNJ1, TFRC, WNK2, XPO1
Column: 41467_2024_50426_MOESM1_ESM.pdf-84-IL15

Genes (42): ANGPT2, CASP2, CASP9, CBL, CD36, CD72, CDK1, CRKL, CSF2RB, CSF3, CTLA4, DOK1, DOK2, FASLG, FGFR2, FGR, FLT3, GP1BA, IL1B, IL5RA, IL6ST, IL7, INPP5D, IRF8, ITGAX, ITGB2, KLF4, MMP9, PIK3CA, RUNX1T1, SAMSN1, SPI1, STAT5A, TAL1, TBL1XR1, TOP2A, TOP2B, TP73, WTAP, XBP1, ZBTB16, ZMYM2
Column: 41467_2024_50426_MOESM1_ESM.pdf-85-IRF4

Genes (42): AFF1, BCL3, CASP8, CCND2, CDX2, CHFR, CXCR3, CXCR4, CYP24A1, EGF, ELF4, FOXP3, GAPDH, HSPA5, HSPA8, HSPD1, IL6, IRF8, KDM6A, KDR, KLF4, LIFR, LYL1, MAP4K1, MME, NFKBIB, NR4A1, NSD1, PARP1, PBX1, PGR, PIK3CA, POU2F2, PPARGC1A, PTK2B, RPL5, RXRA, STAT5A, STAT6, TERT, TF, XPO1
Column: 41467_2024_50426_MOESM1_ESM.pdf-86-JAK2

Genes (38): AMD1, BLNK, CD2, CD38, CLPB, CRKL, CSF1R, CSF2RB, FCGR3A, FGFR2, FLT1, FLT3, ICAM1, IL15, IL2, IL2RB, IL2RG, IL4, IL4R, IL5RA, IL9R, ILK, JAK2, KIT, KITLG, LIFR, LRP1, MAT1A, MPL, PDGFRB, PRDX2, PTPN11, RAPGEF1, RB1, STAT5A, TEK, VDR, WTAP
Column: 41467_2024_50426_MOESM1_ESM.pdf-87-TP73

Genes (41): ATM, BCL3, BTG1, BTK, CASP3, CCR1, CCR5, CD40, CSF2RB, CXCR3, CXCR4, EGF, FLT1, FOS, FOXP3, HSPA4L, IFNA1, IFNA2, IFNAR2, IFNG, IL15, IL1B, IL2RA, IL2RB, IL2RG, IL4R, IL9R, IRF8, ISG15, JAK1, JAK2, JAK3, KITLG, LCK, LIF, NFKBIA, NOS2, PDGFRB, PIK3CA, PML, PPARG
Column: 41467_2024_50426_MOESM1_ESM.pdf-88-AKT1

Genes (42): AKT1, BIRC2, BIRC3, BLNK, CARD11, CASP8, CCR5, CD40, CD44, CD72, CNR2, CSF2RB, CYP24A1, EED, EGR1, HMBS, HSPB1, IL18R1, IL1B, IL2, IL6ST, IRAK1, IRF8, JAK2, JUN, KIT, LTA, MAP2K1, MAT1A, MAT2A, MBP, MVP, MYD88, NF1, PARP4, PDGFRB, PIK3CA, PTPN11, STAT3, STAT5A, TBX21, VDR
Column: 41467_2024_50426_MOESM1_ESM.pdf-89-PSMC3

Genes (10): PTPN11, RAD21, SET, SIGLEC5, ST13, STAT3, TFRC, TNFRSF1A, TNFRSF1B, WBP1L
Column: 41467_2024_50426_MOESM1_ESM.pdf-90-PRDX2

Genes (37): ABLIM2, ADCY1, ATP1B3, BABAM1, BRD2, CAMSAP3, CSTF3, DLX5, EHBP1, EHD4, ENC1, ERAP1, FBXL7, GET4, HOXD13, LIPH, LRIG1, MAS1, NCAPG2, NDUFA3, NETO2, NOP2, NR5A1, PPA2, PPP1R15A, PPP5C, RANBP3, RASSF1, SEC22A, SLC16A2, SLC25A19, SLC39A8, TAF7, UBR2, WLS, WNK1, ZDHHC9
Column: 41467_2024_50426_MOESM1_ESM.pdf-91-Sample-specific

Genes (42): CAMLG, CC2D2A, CLEC11A, COG5, COL20A1, COLGALT2, COMMD1, CROCC, CUL4A, DRD3, GABARAPL1, GJB7, HSPH1, ITGA6, JAKMIP2, KALRN, KCNQ4, KPNA1, LYST, MAP4K4, MAP7, MYH7B, NDUFAF2, PAX3, PCDHGC3, PCK2, PDZD2, PEX19, PPFIA1, RALA, RECQL4, RGS10, RGS16, RGS5, RNF8, RPS6KA1, SCN1B, SEMA3A, STXBP2, SYNM, THEM4, UBQLN2
Column: 41467_2024_50426_MOESM1_ESM.pdf-92-IL17RD

Genes (42): ABCC4, AHCYL1, AIFM1, ANKS1A, CCHCR1, CDH10, CDH6, CRBN, DNAJB6, DNM1L, ELOVL5, G6PD, GNAT3, GPR161, GSS, IL17RC, LGALS8, MUC4, MXI1, MYH6, NAP1L4, NCF2, NCS1, NQO2, PDP1, PTPRH, RARG, RGS1, RNF123, RPL7, RPN2, S1PR2, SPTLC1, ST7, STIM2, SUSD4, SWAP70, TMEM192, TP53BP2, TRAK2, TTC3, UMPS
Column: 41467_2024_50426_MOESM1_ESM.pdf-93-TPR

Genes (42): AFF3, ARHGEF11, B3GAT3, CCSAP, CDK7, CLCN3, CREB3, DGKZ, DHCR24, DPYSL3, EBF1, EPB42, EXOC5, GBP2, GPAA1, HSPA9, IARS2, JPH1, MAPKAPK3, MTF2, NAGPA, NEK9, NR5A2, NUP205, OSMR, PCBD1, PCDHGB4, PLEKHF2, PLS3, PRMT2, PTGES3, S1PR1, SERBP1, SLC2A12, SLC7A5, SNRPB, STT3B, TAP2, TMEM33, TRAK1, TTBK1, ZFP36
Column: 41467_2024_50426_MOESM1_ESM.pdf-94-AIM2

Genes (42): ARF5, ATP2A3, ATP2B1, BCHE, CDA, CLCA1, COPA, COPB2, COPG2, DEK, DNAJC10, DOCK4, DPP6, ERLIN1, GRK6, HCRTR1, HNRNPR, JKAMP, KIDINS220, MILR1, MTA3, NEK2, NUP54, P4HA1, PCDHA10, PRDX6, PYGL, RAB3C, RGS3, SLC25A13, SLC25A24, SRP14, SRSF11, STK38, SYT6, TK1, TRIM23, UBAC1, UROD, WDR26, WDR6, ZFPL1
Column: 41467_2024_50426_MOESM1_ESM.pdf-95-GLUL

Genes (42): ABCB10, ABCE1, ACADVL, ACSL3, ANKRD46, ARL4A, CAP1, CHD7, CTDP1, DHX36, EIF4G3, FAT1, FBXO45, FOXP4, GART, GCDH, GPR25, GYPB, HNF4G, IMPDH2, LAP3, LBR, MAB21L2, MEP1B, MYO1B, PKN3, PLCB2, PPP2R5A, RAB35, RABEP1, RGS4, RHO, SCN2A, SLC6A3, SORD, TMTC3, TPCN2, TRIP11, TULP1, WIPI2, XPO6, YBX3
Column: 41467_2024_50426_MOESM1_ESM.pdf-96-C3orf52

Genes (42): ADCY3, ATP2B4, BAG5, BAG6, CCAR2, CDH15, CEACAM21, COG2, CSDE1, CTPS2, DAB1, EIF4A1, ELMO3, EMC2, GCC2, GOLGA7, HMG20A, HSF1, IL31RA, IPO11, LPCAT1, LPXN, MATK, NR1D2, NRP2, PCDH20, PIK3C2B, RASD1, RBM3, RPAP2, SEC62, SOCS6, SPATA18, SPECC1L, TIMM50, TMTC4, TNS3, TRIM11, USO1, USP19, VGLL3, WDFY3
Column: 41467_2024_50426_MOESM1_ESM.pdf-97-SLC4A7

Genes (42): ABCA3, ADRA2A, ANKRA2, ARPC5, ATIC, ATP4A, CAPRIN1, CD244, CD55, CENPF, DEGS1, DSE, EEF1B2, FKBP4, GAD1, GDPD5, HSD11B1, IPO7, KCNS3, KDM4A, KIF3C, LEMD3, LMBR1L, MAPK8IP3, MARK1, MED10, MTCH1, NRG2, POGZ, POLDIP2, PTGS2, RCC2, RGS14, RGS17, S1PR5, SLC17A2, SLC35A3, SNCAIP, SRSF7, SSTR2, TMEM205, TMEM237
Column: 41467_2024_50426_MOESM1_ESM.pdf-98-AGTR1

Genes (42): AARS2, AIMP1, ALDH3A2, ALPP, APLP2, ARHGAP10, ATF6B, BAG1, BAG3, CDCP1, CERS2, DTL, EDEM3, FARP1, GMPPA, GYG1, HSD17B12, INTS7, KCTD3, KLF11, LAPTM4B, LTV1, MOV10, NAT10, NUP210, P4HB, PCDHA3, PCDHGB1, PLOD2, RAC2, RBM10, RGS20, RNF19A, RXFP1, SMG7, SPRED1, STK24, TCOF1, TH, TSHB, UBXN2A, UBXN2B
Column: 41467_2024_50426_MOESM1_ESM.pdf-99-S1PR4

Genes (17): CDYL, CHD1L, CTSD, DYRK2, FSTL1, GALNT11, JAGN1, LIN7C, MTMR6, NBEAL2, PARK7, PIK3C2A, SGCB, SNX21, SRSF3, UBR3, USP4
Column: 41467_2024_50426_MOESM1_ESM.pdf-100-EPB41L2

Genes (20): ANKRD1, AP1M1, BRPF3, CRTC2, ECSIT, FBXO7, HGF, KHDRBS1, KIF22, KLHL20, MECP2, PCGF1, PSMD3, RAB1A, RGMB, RPL9, SORBS3, SOX9, SUFU, TUBGCP3
Column: 41467_2024_50426_MOESM1_ESM.pdf-101-Sample-specific_Candidate_AML_genes

Genes (21): APOA1, CCDC88A, CNOT12, COL4A1, EIF3L, FBXO25, FOXA2, FOXC2, FOXD3, FOXK2, GAS7, LIG3, NIPBL, PHF1, PNKP, POLR1C, RAB8A, REV1, STAM2, TREX1, WASF2
Column: 41467_2024_50426_MOESM1_ESM.pdf-102-POLE3

Genes (15): BDNF, CCNE1, CPSF3, DCAF7, HNF1B, KCNMB2, MYL12A, MYL9, NAP1L1, RPL37A, SCLT1, SYT17, TACC1, TNNI2, TPGS2
Column: 41467_2024_50426_MOESM1_ESM.pdf-103-Sample-specific_CandidateAML_genes

Genes (41): ACTL6B, AQR, BMP7, CCNC, CD28, CD79B, CSTF2, EXTL3, GNB3, ITK, LCA5, LEPR, MED6, MEN1, MZT1, MZT2B, NRBF2, PBRM1, POC1A, POLK, PRLR, PRMT6, RBL2, RBM45, SDCBP, SETD7, SKA1, SKA3, SNX1, SS18L1, STAT4, SYCE1, TCF7, THOC2, TSG101, TUBG2, TXK, TXNDC12, UBTF, VAMP8, WIPF1
Column: 41467_2024_50426_MOESM1_ESM.pdf-104-TDRD7

Genes (28): CC2D1A, CCNB1, CFHR1, CYCS, EIF4EBP1, EPN3, KNSTRN, LIMD1, LIMS1, LMNB2, LRRCC1, MED11, MED21, MKNK1, MMS22L, NPAT, QRFPR, RAB3IP, SACK1D, SH2B2, SIN3B, SLAIN2, SMARCC2, SMARCD2, STX7, TEKT1, TLE4, TOM1L1
Column: 41467_2024_50426_MOESM1_ESM.pdf-105-FOXM1

Genes (9): ADORA2A, AIP, CASR, DRC4, FAM110A, KRT9, LINGO2, PIK3C3, SEC24C
Column: 41467_2024_50426_MOESM1_ESM.pdf-106-Sample-specific_Candidate_AML_genes

Genes (35): AP4M1, ARC, ATXN7L3, BCKDHA, C1D, CACNA1H, CCP110, CEP95, CIAO1, DDX42, DET1, DKK3, DNAJC5, DVL1, DYNLRB1, DYNLT1, DYNLT3, EIF2S3, GNAZ, GSPT2, HAUS1, HAUS5, HEY2, HMOX1, IGF2BP3, IL16, IL17A, JMJD1C, OPA3, RBFOX2, RELB, ROCK2, RTN4IP1, TAF13, TUBB4A
Column: 41467_2024_50426_MOESM1_ESM.pdf-107-COX5B

Genes (42): ADAM12, ADAMTS2, ANKRD2, C1QTNF9, C8B, COL7A1, COLEC12, CYP1B1, EID3, EYA2, GLB1L2, HCRTR2, ITGA3, ITIH2, JAM2, KCNC2, KCNJ2, LAMA3, MEAF6, MED12L, MSH5, MYH14, MYO1E, MYRIP, NAV2, NDRG1, NDUFS5, OLFM3, PCSK2, PELI1, PKN2, PKP3, SMOC2, SPEN, SUDS3, SUMF1, TGFBR3, TONSL, TRADD, VWF, ZFPM2, ZFYVE27
Column: 41467_2024_50426_MOESM1_ESM.pdf-109-CRTAC1

Genes (29): C8A, CDH3, CLIP1, COCH, COL2A1, EYS, FGG, GABRA2, GABRA6, GABRG1, GABRG3, GNG10, GPC6, HCFC1, HDGF, KIRREL3, LMX1B, NAALADL2, NBR1, ORC1, PLCB4, RIT2, SCN4B, SEMA5A, SPAG16, SPATA13, TEAD4, TLN2, UHRF2
Column: 41467_2024_50426_MOESM1_ESM.pdf-110-MYO15A

Genes (8): DNMT3B, EMILIN2, FLT4, HOXC8, HR, NEK7, STARD7, ZNF638
Column: 41467_2024_50426_MOESM1_ESM.pdf-111-Sample-specific_Candidate_AML_genes

Genes (42): ACACA, ACAD9, AGAP1, ATP6V0A4, CALCOCO2, COLEC11, CYP2S1, DCUN1D1, DIAPH1, DRD1, HSPA1B, INCA1, IQGAP2, ITGA2, KLHL1, LOXL2, MAPK11, MRRF, MTCH2, NTNG2, OGG1, PA2G4, PEBP1, PROS1, PTBP1, PXDN, RAB11FIP5, RANBP9, RPL23, SDC4, SDHC, SORL1, SRSF10, STC2, STOM, TAF15, THRAP3, TOMM40, TRIP6, TSC22D1, U2SURP, VPS52
Column: 41467_2024_50426_MOESM1_ESM.pdf-112-F11R

Genes (10): ADRA1B, CPE, EOGT, KCNH2, KMT2E, MICU2, NTN4, THOC5, TNNT2, VTI1A
Column: 41467_2024_50426_MOESM1_ESM.pdf-113-RPRD2

Genes (27): ANTXR2, BCAP31, BECN1, EDA, GIT1, GTF3C4, IFT20, KCNA1, KLHL2, LDB3, LGALS3BP, MAP2K2, METTL14, MICU1, MRPS15, NCSTN, NDUFA8, NXF1, OTC, OXCT1, RPL11, RPL7A, RPS4X, SNIP1, TCF20, UNC93B1, USP10
Column: 41467_2024_50426_MOESM1_ESM.pdf-114-Sample-specific_Candidate_AML_genes

Genes (25): ACO2, ATPAF1, CALML5, CDC6, CKMT1A, CPT1A, GTF3C3, GTF3C5, IL20RA, KTN1, LAMTOR2, MED20, NFIB, NUP155, PCBP1, PKNOX2, PPP1R9B, PRPF19, PTPN3, RAB14, RPL31, SMCHD1, TANK, TRIM54, WDR77
Column: 41467_2024_50426_MOESM1_ESM.pdf-115-FGB

Genes (12): AGK, ARHGAP24, CLDN19, CRX, ESRRB, FOSB, GORASP1, ITGA8, PITX2, RRBP1, SPARC, USP2
Column: 41467_2024_50426_MOESM1_ESM.pdf-116-Sample-specific_Candidate_AML_genes

Genes (33): ADD3, APPBP2, COX5A, CUL4B, DNALI1, ELP2, GJB1, GPRASP1, IMMP1L, KATNAL1, MGST3, MYOF, NUP153, PAX6, PES1, PINK1, PPP1R9A, PRKAB1, PRMT5, RABGEF1, RALY, RAP1GAP, SLC9A3, SOCS3, SPTBN4, SYNJ2BP, TACC2, TFDP2, THSD7A, TLK2, TRIM32, UCHL5, VPS18
Column: 41467_2024_50426_MOESM1_ESM.pdf-117-UCHL1

Genes (773): ABCC1, ABCG2, ACTB, ACTR10, ACTR3C, ACTR5, ACTR8, ACVR1B, ADCK1, ADIPOQ, ADIPOR1, ADIPOR2, AFTPH, AKNAD1, AKT1, AKT2, ALOX12, ALOX5, APC, APRT, AR, ARB2A, AREG, ARF6, ARHGAP4, ARHGEF5, ARID1A, ARID1B, ARID2, ARLN, ARMC12, ASXL1, ATM, ATOSB, ATP1B4, ATR, ATRX, ATXN7L1, AXIN1, B3GNT9, BAD, BAP1, BARD1, BAX, BBS9, BCL10, BCL2, BCL2A1, BCL2L1, BCL2L13, BCL2L15, BCL3, BCOR, BEND5, BFAR, BIRC5, BMP15, BMP6, BRAF, BRCA1, BRCA2, BRCC3, BRICD5, BRIP1, BTBD6, BTG1, BTNL9, BUB1B, BUD13, C11orf58, C19orf18, C19orf25, C1orf56, C5orf15, C6orf136, C6orf58, C9orf78, CALCOCO1, CASP3, CASP8, CASP9, CAV1, CBFB, CBLB, CCDC107, CCDC116, CCDC13, CCDC146, CCDC167, CCDC61, CCDC70, CCDC85C, CCL16, CCND1, CCND2, CCND3, CCNE1, CCNE2, CCNJL, CCR5, CD164L2, CD38, CD4, CD40, CD44, CD74, CD99, CDH1, CDH11, CDK2, CDK6, CDKL4, CDKN1A, CDKN1B, CEP170B, CEP57L1, CES4A, CFI, CHEK2, CHP2, CHUK, CIC, CITED2, CKS1B, CLDN20, CLDN22, CMC4, CNOT3, COQ10A, COX10, CPED1, CPSF4L, CREBBP, CRIP3, CTCF, CTNNB1, CTSD, CUX1, CWF19L2, CXorf66, CYB561D1, CYP19A1, CYP27C1, CYTH1, DCAF12, DDIT4, DDTL, DDX5, DDX53, DDX55, DEFB104A, DEFB127, DHX35, DHX57, DICER1, DIRAS3, DLC1, DNAJC18, DNMT3A, DQX1, E2F1, E2F2, E2F4, ECT2L, EDEM1, EGF, EGFR, EIF2AK2, EIF4E1B, ELANE, ELOF1, EP300, EPDR1, EPGN, EPOR, ERBB2, ERBB3, ERBB4, ERCC4, EREG, ERF, ESR1, ESR2, ESRRA, ETS1, ETS2, ETV3L, EXT2, F2RL1, F3, FAM161B, FAM171A2, FAM174A, FAM187B, FAM193A, FAS, FASLG, FBLL1, FBLN2, FBXW7, FCGR3A, FEN1, FGF2, FGFR1, FGFR2, FGFR3, FNDC9, FOS, FOSL1, FOXA1, FOXD4L6, FOXO1, FOXO3, FOXP1, FRAS1, FSD2, GABPB2, GAPDH, GATA3, GC, GDF9, GFAP, GHSR, GJA1, GJB2, GLB1L, GLOD4, GLT8D2, GNAS, GNG8, GOLGA6B, GOLGA6C, GOLGA6L9, GPATCH1, GPATCH11, GPBP1L1, GPR155, GRAMD1A, GRB2, GRTP1, GSTP1, HAPLN3, HDAC1, HDHD3, HFE, HIF1A, HIGD2B, HMGA1, HNF1A, HNRNPA1L2, HNRNPCL1, HNRNPUL2, HPR, HRAS, HRG, HSD17B7, HSFX1, HSFX2, HTRA1, IGF1, IGF2, IGLL5, IGSF3, IKBKE, IL11, IL1R1, IL2RA, INO80E, INS, IPCEF1, IRS1, IRS4, ITGA2, ITGB1, ITGB3, ITPRIPL1, JUN, JUNB, JUP, KDM6A, KDR, KIAA2013, KLC4, KLHL25, KLHL26, KMT2A, KMT2C, KMT2D, KNOP1, KRAS, KRT5, KRT8, KRTAP10-1, KRTAP10-10, KRTAP10-11, KRTAP10-3, KRTAP10-4, KRTAP10-5, KRTAP10-6, KRTAP10-7, KRTAP10-8, KRTAP12-1, KRTAP12-2, KRTAP12-3, KRTAP13-2, KRTAP13-3, KRTAP13-4, KRTAP15-1, KRTAP17-1, KRTAP19-1, KRTAP19-2, KRTAP19-4, KRTAP19-6, KRTAP19-7, KRTAP2-4, KRTAP21-2, KRTAP23-1, KRTAP26-1, KRTAP3-2, KRTAP4-11, KRTAP4-12, KRTAP5-2, KRTAP5-4, KRTAP6-3, KRTAP8-1, LAMTOR2, LAX1, LCN2, LDHAL6B, LDLRAD1, LGALS9, LGALS9C, LMBRD2, LMF2, LMOD1, LONRF1, LPL, LRRC36, LRRC4B, LRRC66, LSMEM1, LSMEM2, LYPD4, LYPD5, LYPD6B, LYZL1, MANBAL, MAP1LC3B2, MAP2K4, MAP3K1, MAP3K13, MAPK1, MAPK14, MAPK3, MAPK8, MBTPS1, MCF2L2, MDM2, MEN1, MET, MIB1, MIER2, MIER3, MISO1, MITD1, MLH1, MMP1, MMP13, MMP14, MMP2, MMP7, MMP9, MOSPD2, MRPL19, MSANTD4, MSH2, MSX2, MTIF3, MTOR, MUC1, MVB12A, MVB12B, MYB, MYBBP1A, MYC, MYO7A, NANOGNB, NCAM1, NCOA3, NCOR1, NDRG1, NELFB, NF1, NF2, NFKB1, NFKBIA, NFXL1, NHLRC3, NOTCH1, NOTCH2, NOTO, NR2F1, NR3C1, NR4A1, NRAS, NRG1, NRN1L, NRXN1, NTPCR, NTRK2, NTRK3, NUDCD2, NUP62CL, NXPE1, OR10AG1, OR10J1, OR2S2, OR4N2, OSGEPL1, OXER1, OXNAD1, PALB2, PARP1, PARP16, PAWR, PBRM1, PCMTD1, PCNA, PCYOX1L, PDE6B, PDGFRA, PGR, PHF13, PHF6, PHLDB3, PIK3CA, PIK3R1, PLA2G2A, PLA2G7, PLAU, PLAUR, PLCG1, PLEKHH3, PLEKHN1, PMS2, PNLDC1, POLQ, POLR3H, POTEF, PPARA, PPARG, PPM1D, PRDM1, PRKCA, PRLR, PRPF40B, PRRC2B, PRRT4, PRSS35, PRSS37, PSD4, PSMB5, PSMC4, PSMD9, PTEN, PTGES3L-AARSD1, PTGS1, PTGS2, PTHLH, PTPDC1, PTPRD, PTRH1, PUM1, R3HDM2, R3HDML, RAB19, RAB40A, RAC1, RANBP6, RASL12, RB1, RBM27, REEP5, RER1, RET, RGS16, RHBDD3, RHOA, RNASE11, RNASE13, RNF122, RNF185, RNF34, ROPN1B, RPL10L, RPP38, RPS14, RPS6KB1, RPS6KL1, RUNX1, RUNX2, S100A6, SAAL1, SALL4, SCGB2A2, SCML4, SELPLG, SERPINF1, SETD2, SF3A1, SF3B1, SGK1, SIGLECL1, SIRAL2, SIRPB2, SIRPD, SKIDA1, SLC16A13, SLC22A3, SLC35A4, SLC35F1, SLC35F5, SMAD2, SMAD3, SMAD4, SMAGP, SMARCA4, SMARCD1, SMCO1, SMIM12, SMOX, SMURF2, SNAI1, SNAI2, SNAP47, SNRNP35, SNURF, SNX22, SNX25, SOAT1, SOCS1, SOCS3, SP1, SP3, SP4, SPAG9, SPARC, SPDEF, SPEN, SPMIP9, SPRYD4, SQSTM1, SRC, SREBF1, SRSF5, SSMEM1, STAG2, STAT3, STK11, STMN4, STS, STX19, SVIP, SYAP1, SYK, SYNPO2L, SYNPR, SYPL2, SYT1, SYTL3, TBC1D26, TBCCD1, TBL1XR1, TBX3, TCEAL5, TCEANC, TCF12, TEKT4, TEKTL1, TERT, TEX264, TEX29, TEX35, TF, TFAP2A, TFRC, THBS1, THRSP, THSD7B, THUMPD3, TIGD4, TIMP2, TKTL2, TM4SF19, TMCO5A, TMED6, TMED8, TMEM140, TMEM141, TMEM161B, TMEM167B, TMEM171, TMEM179B, TMEM182, TMEM190, TMEM200A, TMEM213, TMEM219, TMEM220, TMEM234, TMEM236, TMEM239, TMEM242, TMEM248, TMEM252, TMEM254, TMEM31, TMEM39B, TMEM40, TMEM42, TMEM52B, TMEM62, TMEM68, TMEM72, TMEM82, TMEM86A, TMPRSS11B, TMPRSS12, TMUB2, TOMM20L, TOP2A, TP53, TP63, TRIM43, TRPC7, TSC1, TSPAN11, TSPAN17, TSPYL4, TSPYL6, TTLL10, TTLL11, TUBAL3, TVP23A, TVP23C, TYR, UBASH3B, UBE2J2, UBE2U, UBOX5, UBR5, UCP1, UCP2, USP4, UTP6, VDR, VEGFA, VEGFC, VIM, VSIG8, VWC2L, VWDE, WDR44, WDR5B, WDR75, WDSUB1, WT1, WWC1, WWOX, XRCC5, YLPM1, ZBTB3, ZBTB44, ZBTB8B, ZC3H7A, ZCCHC17, ZDHHC18, ZDHHC22, ZFP14, ZFP69B, ZFP82, ZIM2, ZKSCAN7, ZMAT2, ZMYM3, ZNF106, ZNF221, ZNF223, ZNF28, ZNF280A, ZNF280C, ZNF319, ZNF324B, ZNF354C, ZNF385C, ZNF415, ZNF416, ZNF417, ZNF433, ZNF438, ZNF439, ZNF440, ZNF441, ZNF445, ZNF454, ZNF471, ZNF474, ZNF48, ZNF484, ZNF491, ZNF497, ZNF507, ZNF511, ZNF512, ZNF547, ZNF554, ZNF555, ZNF556, ZNF561, ZNF562, ZNF563, ZNF564, ZNF566, ZNF57, ZNF574, ZNF575, ZNF578, ZNF579, ZNF607, ZNF608, ZNF614, ZNF620, ZNF621, ZNF624, ZNF625, ZNF648, ZNF660, ZNF665, ZNF672, ZNF675, ZNF679, ZNF688, ZNF691, ZNF708, ZNF740, ZNF763, ZNF764, ZNF766, ZNF773, ZNF774, ZNF775, ZNF783, ZNF784, ZNF785, ZNF786, ZNF787, ZNF791, ZNF792, ZNF800, ZNF804B, ZNF813, ZNF816, ZNF821, ZNF830, ZNF835, ZNF837, ZNF844, ZNF845, ZNHIT6, ZSCAN1, ZSCAN23, ZSCAN29, ZSCAN5B
Column: 41467_2024_50426_MOESM4_ESM.xlsx-Fig_5b-ABCB6

Genes (12): BRCA1, BRCA2, DLG2, EGFR, ERBB2, ERBB3, ERBB4, PPM1A, PTPRD, SMAD3, TP53, XPO1
Column: 41467_2024_50426_MOESM4_ESM.xlsx-Fig_S1a-Gene

Genes (345): ABCB6, ABCC1, ABCG2, ACTB, ACVR1B, ADIPOQ, ADIPOR1, ADIPOR2, AKT1, AKT2, ALOX12, ALOX5, APC, APRT, AR, AREG, ARF6, ARHGAP4, ARHGEF5, ARID1A, ARID1B, ARID2, ASXL1, ATM, ATR, ATRX, AXIN1, BAD, BAP1, BARD1, BAX, BBS9, BCL10, BCL2, BCL2A1, BCL2L1, BCL3, BCOR, BIRC5, BMP15, BMP6, BRAF, BRCA1, BRCA2, BRCC3, BRIP1, BTG1, BUB1B, CASP3, CASP8, CASP9, CAV1, CBFB, CBLB, CCL16, CCND1, CCND2, CCND3, CCNE1, CCNE2, CCR5, CD38, CD4, CD40, CD44, CD74, CD99, CDH1, CDH11, CDK2, CDK6, CDKN1A, CDKN1B, CFI, CHEK2, CHUK, CIC, CITED2, CKS1B, CNOT3, COX10, CREBBP, CTCF, CTNNB1, CTSD, CUX1, CYP19A1, CYTH1, DDIT4, DDX5, DICER1, DIRAS3, DLC1, DNMT3A, E2F1, E2F2, E2F4, ECT2L, EDEM1, EGF, EGFR, EIF2AK2, ELANE, EP300, EPGN, EPOR, ERBB2, ERBB3, ERCC4, EREG, ERF, ESR1, ESR2, ESRRA, ETS1, ETS2, EXT2, F2RL1, F3, FAS, FASLG, FBLN2, FBXW7, FCGR3A, FEN1, FGF2, FGFR1, FGFR2, FGFR3, FOS, FOSL1, FOXA1, FOXO1, FOXO3, FOXP1, FRAS1, GAPDH, GATA3, GC, GDF9, GFAP, GHSR, GJA1, GJB2, GNAS, GRB2, GSTP1, HDAC1, HFE, HIF1A, HMGA1, HNF1A, HPR, HRAS, HRG, HSD17B7, HTRA1, IGF1, IGF2, IGSF3, IKBKE, IL11, IL1R1, IL2RA, INS, IRS1, IRS4, ITGA2, ITGB1, ITGB3, JUN, JUNB, JUP, KDM6A, KDR, KMT2A, KMT2C, KMT2D, KRAS, KRT5, KRT8, LAMTOR2, LCN2, LGALS9, LMOD1, LPL, MAP2K4, MAP3K1, MAP3K13, MAPK1, MAPK14, MAPK3, MAPK8, MBTPS1, MDM2, MEN1, MET, MIB1, MLH1, MMP1, MMP13, MMP14, MMP2, MMP7, MMP9, MRPL19, MSH2, MSX2, MTOR, MUC1, MYB, MYBBP1A, MYC, MYO7A, NCAM1, NCOA3, NCOR1, NDRG1, NELFB, NF1, NF2, NFKB1, NFKBIA, NOTCH1, NOTCH2, NR2F1, NR3C1, NR4A1, NRAS, NRG1, NRXN1, NTRK2, NTRK3, PALB2, PARP1, PAWR, PBRM1, PCNA, PDE6B, PDGFRA, PGR, PHF6, PIK3CA, PIK3R1, PLA2G2A, PLAU, PLAUR, PLCG1, PMS2, POLQ, PPARA, PPARG, PPM1D, PRDM1, PRKCA, PRLR, PSD4, PSMB5, PSMC4, PSMD9, PTEN, PTGS1, PTGS2, PTHLH, PTPRD, PUM1, RAC1, RB1, REEP5, RET, RGS16, RHOA, RNF34, RPP38, RPS14, RPS6KB1, RUNX1, RUNX2, S100A6, SALL4, SELPLG, SERPINF1, SETD2, SF3A1, SF3B1, SGK1, SLC22A3, SMAD2, SMAD3, SMAD4, SMARCA4, SMARCD1, SMOX, SMURF2, SNAI1, SNAI2, SOAT1, SOCS1, SOCS3, SP1, SP3, SP4, SPAG9, SPARC, SPDEF, SPEN, SQSTM1, SRC, SREBF1, SRSF5, STAG2, STAT3, STK11, STS, SYK, SYT1, TBL1XR1, TBX3, TCF12, TERT, TF, TFAP2A, TFRC, THBS1, THRSP, TIMP2, TOP2A, TP53, TP63, TSC1, TYR, UBASH3B, UBR5, UCP1, UCP2, USP4, VDR, VEGFA, VEGFC, VIM, WT1, WWC1, WWOX, XRCC5, ZMYM3
Column: 41467_2024_50426_MOESM4_ESM.xlsx-Fig_S4a-gene_pos

Genes (178): ACTR10, ACVR1B, ADIPOR2, AKT1, AKT2, ARID1A, ARID1B, ARID2, ARLN, ATM, ATR, ATRX, BAX, BCL2L13, BCL3, BRAF, BRCA1, BRCA2, BRCC3, BRICD5, BRIP1, BUB1B, BUD13, C6orf58, CASP8, CASP9, CBFB, CBLB, CCDC61, CCND2, CCNE1, CCNE2, CCR5, CD99, CDH11, CEP170B, CES4A, CHEK2, CHUK, CIC, CITED2, CNOT3, COX10, CREBBP, CYP19A1, CYTH1, DDIT4, DHX35, DNMT3A, E2F1, E2F2, E2F4, EIF2AK2, EREG, ERF, ETS1, ETS2, F3, FAS, FBXW7, FEN1, FGFR2, FOS, FOSL1, FOXA1, FOXP1, GATA3, GC, GFAP, GJA1, GLOD4, HDHD3, HFE, HNF1A, HNRNPCL1, HNRNPUL2, HPR, HRG, IKBKE, IRS4, JUNB, KDM6A, KLC4, KMT2C, KRT5, KRTAP8-1, LAMTOR2, LRRC4B, MAP3K13, MAPK8, MBTPS1, MEN1, MLH1, MSX2, MTOR, MYB, MYBBP1A, NF2, NFKBIA, NR2F1, NR3C1, NR4A1, PAWR, PBRM1, PCYOX1L, PDGFRA, PGR, PHF6, PIK3CA, PMS2, PPARA, PPARG, PPM1D, PRDM1, PRLR, PSMB5, PTGES3L-AARSD1, PTGS2, PTHLH, PTRH1, PUM1, R3HDM2, RB1, RET, RGS16, RNF34, RPL10L, RPS6KB1, RUNX2, SETD2, SF3B1, SGK1, SIRPD, SLC22A3, SMAD2, SMAD3, SMAD4, SMOX, SNAI2, SOCS3, SP3, SPAG9, SPDEF, SPEN, SQSTM1, SREBF1, SRSF5, STK11, SYK, TBCCD1, TBL1XR1, TBX3, TCF12, TERT, TFAP2A, TFRC, TKTL2, TMED6, TMEM182, TMEM62, TOP2A, TP53, TSC1, UBASH3B, UBOX5, UBR5, WDR75, WT1, WWC1, ZC3H7A, ZCCHC17, ZMYM3, ZNF106, ZNF319, ZNF512, ZNF614, ZNF774, ZNHIT6
Column: 41467_2024_50426_MOESM4_ESM.xlsx-Fig_S4c-SNV

Genes (125): AADACL2, ANKEF1, BHLHE22, C16orf89, C16orf96, C1orf105, C1orf198, C1orf53, C20orf173, CCDC166, CFAP141, CORO7-PAM16, DEFB108B, DEFB115, DEFB116, ERVV-1, FAM135B, FAM177B, GARIN4, GCNT7, GCSAML, GTSF1L, IRAG2, KIAA1614, KIAA1755, LCE6A, LRRC69, LYRM9, MANSC4, MROH2B, MROH6, MROH9, MT1HL1, MYRFL, NPIPA5, NPIPA8, NPIPB6, NPIPB9, NTMT2, NUP210L, OCSTAMP, OR10J5, OR10K1, OR10K2, OR10R2, OR10T2, OR10X1, OR10Z1, OR11H12, OR11L1, OR14A16, OR14C36, OR2AK2, OR2B11, OR2C3, OR2G2, OR2G3, OR2G6, OR2L13, OR2L2, OR2L3, OR2L8, OR2M2, OR2M5, OR2T1, OR2T10, OR2T11, OR2T12, OR2T2, OR2T27, OR2T29, OR2T3, OR2T33, OR2T34, OR2T35, OR2T4, OR2T5, OR2T6, OR2T8, OR4D1, OR4K1, OR4K2, OR4K5, OR4M1, OR4Q3, OR6F1, OR6K2, OR6K3, OR6K6, OR6N1, OR6N2, OR6P1, OR6Y1, OTOL1, PLD5, PPIAL4A, PREX2, PSKH2, RBAK-RBAKDN, RFPL4AL1, SAMD7, SHCBP1L, SLC9C2, SMCO2, SWT1, TCHHL1, TEDDM1, TLDC2, TMEM212, TMEM235, TMEM81, TP53TG3D, TTC24, VN1R4, VSTM2B, VWA3A, WDR64, WFDC10B, WFDC11, WFDC6, WFDC9, XKR4, ZNF429, ZNF676, ZNF821
Column: 41467_2024_50426_MOESM4_ESM.xlsx-Fig_S4c-CNV

Paper: PMC11252405 (part 3 of 4)
